Paper: PMC8294073
Source: Rummagene, which extracts columns of genes from supplementary tables. Genes are given as human symbols even where the study used another organism, and not in the table's order.

Column: mmc6.xlsx-Supplementary_file_5-Unnamed_7
Caption: Multimedia component 6
Genes (46): ADGRE5, ALDH1A3, APLN, BCL6, BMP7, C9, CD36, CD83, CXCL1, CXCL10, CXCL2, CXCL3, CXCL8, CYP1B1, DUSP1, DUSP6, FGG, FOSL1, GDF15, GDF9, GPR183, HOXA5, IFNB1, IL11, IL12A, IL1A, IL1B, IL1R1, IL33, IL33R, IL6, IRF8, KLF4, LIF, NR4A1, PTGER4, SERPINE1, SFRP2, SGK1, SGK2, SH3RF1, SKIL, TLR4, TNFAIP3, TNFSF4, TRIM22

Column: mmc4.xlsx-Suplementary_file_4-Unnamed_1
Caption: Multimedia component 4
Genes (721): ABHD11, ACAT1, ACE2, ACHE, ACOT1, ACOT2, ACSM5, ACTA1, ACTBL2, ACVR1C, ADAM32, ADGRE5, ADHFE1, ADM5, ADPRHL1, AGTR1, AHR, AIF1L, ALAS2, ALDH1A3, ALDH8A1, ALDOC, AMIGO2, AMT, ANGPTL4, ANKRD2, ANKRD33B, ANKS4B, ANXA10, AOC3, APCDD1L, APLN, APOBEC2, APOL3, APOL6, APOO, AQP10, ARHGAP33, ARHGEF28, ARRDC3, ARSI, ASB2, ASF1B, ATF3, ATP10A, ATP5PF, ATP6V1G2, ATPAF1, AURKB, BAAT, BARX1, BCAR3, BCL3, BCL6, BEX2, BHLHE40, BHLHE41, BIRC3, BIRC5, BMAL1, BMP6, BMP7, BMPR1B, BNIP5, BRINP2, BST2, C11orf21, C11orf52, C11orf71, C14orf180, C1QL1, C1orf105, C3AR1, C9, CA12, CA9, CABP5, CACTIN, CALN1, CAMK2A, CAP2, CASQ1, CASQ2, CASS4, CAV3, CAVIN3, CCDC116, CCDC34, CCL2, CCL5, CCL7, CCNB1, CCNB2, CCNL1, CCNP, CD200R1, CD36, CD44, CD68, CD83, CDC14A, CDC20, CDC42EP2, CDC45, CDCA3, CDCA5, CDCA8, CDCP1, CDH16, CDH6, CDK1, CDK5R1, CDKN3, CDT1, CELF6, CENPF, CENPM, CENPU, CEP55, CFAP43, CFAP45, CFAP68, CFAP77, CFB, CHCHD10, CHD1, CHD2, CIART, CIRBP, CKAP2L, CKMT2, CLDN14, CLIC5, CLK1, CLK4, CLYBL, CMPK2, CNFN, COL21A1, COL9A1, CORIN, CORO6, COX6A2, COX7B, COX7C, CPA4, CPM, CPNE5, CPVL, CRABP2, CREBRF, CRIP1, CRIP2, CRY1, CRYAB, CRYM, CSF1, CSF2RB, CSPG5, CSRNP1, CSRP3, CXCL1, CXCL10, CXCL2, CXCL3, CXCL8, CXCR1, CYP1B1, DAND5, DECR1, DEPDC1, DES, DHFR, DHX58, DIRAS3, DLGAP5, DLX2, DMAC1, DNAAF3, DOK5, DOK7, DRAM1, DTL, DTX3L, DUSP1, DUSP4, DUSP6, E2F1, EDEM1, EGR2, EIF2AK2, ELF3, EMC10, EMP2, ENHO, ENPP5, EPHA2, EPHB1, EPHX2, EPN3, ERRFI1, F2RL1, FABP3, FAM111B, FAM133A, FAM229B, FAM78A, FANCL, FBXL22, FER1L6, FERMT1, FERMT3, FGF12, FGG, FITM1, FMC1, FMO4, FN3K, FNDC11, FNIP2, FOS, FOSB, FOSL1, FOXN2, FPGT, FPGT-TNNI3K, FPR3, FRMD3, FRMD6, FSD2, FXYD1, G0S2, GABRA4, GAL3ST1, GALNT12, GALNT15, GATB, GBP3, GCH1, GDF15, GDF9, GFPT2, GINS2, GJD2, GNG7, GPBP1, GPD1, GPR176, GPR183, GPR22, GPR87, GPX3, GRB7, GREM1, GSG1, GSTM4, GTSE1, GUCY1A1, H2BC18, H2BC6, H2BC8, H3C13, H4C3, HADH, HAND1, HAND2, HAS1, HAS2, HCN4, HELZ2, HERC6, HFM1, HHATL, HIVEP1, HIVEP2, HJURP, HLA-E, HLF, HMGB2, HMGCLL1, HMGN2, HOPX, HOXA5, HR, HRC, HRH1, HRH2, HSD17B8, HSPA6, HSPB1, HSPB3, HSPB7, ICA1, ICAM1, IDNK, IFI44, IFI44L, IFIH1, IFIT2, IFIT3, IFITM1, IFNB1, IFNL1, IFRD1, IFTAP, IGSF5, IL11, IL12A, IL15RA, IL1A, IL1B, IL1R1, IL33, IL33R, IL6, IMMP1L, INHBA, INKA2, INSYN2B, INTS6, IP6K3, IPMK, IRAK2, IRF1, IRF7, IRF8, ISG15, ISG20, ISM2, ITGA2, ITGA4, ITGA5, ITGB1BP2, ITM2A, JUN, JUNB, KCNAB1, KCNG1, KCNIP2, KCNJ6, KCNN1, KCNS1, KCNS2, KIF20A, KIF22, KIF26A, KIF2C, KLF10, KLF4, KLF5, KLHDC9, KRTAP5-2, L1CAM, LDB2, LDB3, LDHD, LEFTY2, LGALS3, LIAT1, LIF, LMOD2, LOX, LOXL2, LOXL3, LRRC10, LRRC66, LRRCC1, LSMEM2, LTA, LYG1, LYRM9, MAFF, MALL, MAOB, MAP3K8, MARCHF11, MB, MCM5, MCTP2, MEDAG, MICB, MLIP, MLKL, MOG, MORN2, MRC1, MRGPRX2, MRPS28, MSS51, MTERF2, MTURN, MTUS2, MVP, MX1, MX2, MYCT1, MYD88, MYH7, MYL2, MYL4, MYL7, MYL9, MYLK, MYO10, MYO3A, MYRFL, MYZAP, NAP1L2, NAP1L3, NBPF10, NBPF14, NBPF19, NCAPH, NDC80, NDUFB1, NDUFS6, NEBL, NEDD9, NEIL3, NEK2, NES, NFATC2, NFKB2, NFKBIA, NFKBIZ, NKAIN4, NME5, NMRK2, NOS2, NPC1L1, NPIPB6, NPIPB7, NPIPB9, NR1D1, NR4A1, NR4A2, NR4A3, NR6A1, NREP, NRG3, NRTN, NSMCE4A, NT5E, NTF4, NUAK2, NUDT7, NUF2, NUP62CL, NUSAP1, NXPE2, OAS1, OAS2, OAS3, OASL, ODAM, OIP5, OOSP3, OSM, OSMR, OVGP1, PAPPA, PARP10, PARP14, PARP9, PBK, PCBD1, PCDH15, PCDH8, PCF11, PCK1, PCLAF, PDCD1LG2, PDE10A, PDE1A, PDE6B, PDE7A, PDGFRA, PDK4, PEBP4, PER1, PER2, PFKFB4, PGAM2, PHACTR1, PHACTR3, PHYHD1, PIGA, PIM3, PIMREG, PKIA, PLA2G4A, PLAC1, PLAUR, PLCB2, PLIN5, PLK1, PLN, PLOD2, PLPP7, PMAIP1, PMEL, PNCK, PNMT, POLE2, PPP1R14C, PPP1R15A, PPP1R1A, PPP1R1C, PRADC1, PRIMA1, PRR5L, PTAFR, PTBP3, PTGER4, PTGES, PTGES3L, PTGIS, PTGS1, PTGS2, PTPRN, PTPRQ, PTX3, PXT1, PYY, RAB27B, RAB9B, RAD51AP1, RAPGEF2, RBM15, RBM38, RBM47, RCSD1, RD3L, RDM1, REC114, RELB, RFLNA, RGS4, RIGI, RLF, RMI2, RNF207, ROGDI, RPA3, RPE65, RRM2, RSAD2, RSRC2, RXRG, S100A8, SAA1, SACK1G, SAMD9, SAMD9L, SAMHD1, SBNO2, SCHIP1, SELE, SELENOP, SELENOW, SELPLG, SERPINB2, SERPINB8, SERPINE1, SERPINF2, SFRP2, SFRP5, SFT2D3, SGCA, SGK1, SGK2, SGO1, SH2B3, SH3BGR, SH3RF1, SH3RF2, SIX4, SKIL, SLAMF8, SLC12A8, SLC19A2, SLC20A1, SLC22A3, SLC25A25, SLC26A9, SLC27A6, SLC2A3, SLC2A5, SLC2A8, SLC2A9, SLC30A3, SLC35D3, SLC38A2, SLC38A3, SLC43A3, SLC5A12, SLC5A3, SLC6A2, SLC7A5, SLCO2A1, SMIM1, SMIM10, SMIM41, SMIM5, SMOX, SMPX, SMYD1, SNAI1, SNAPC1, SORBS1, SORCS3, SOX17, SP100, SPACDR, SPC24, SPC25, SPDEF, SPDYA, SPEG, SPEN, SPHK1, SPINT1, SPMIP6, SPOCD1, SPRED1, SPSB4, SPX, SRD5A2, SRGN, SRPK3, STARD13, STAT1, STC1, STC2, SUCNR1, SULF1, SUSD2, SUSD3, SYNDIG1L, SYNPO2L, TAF4B, TAP1, TBX20, TCAP, TECRL, TESC, TET3, TFPI2, TG, TGIF2-RAB5IF, TGM3, THSD8, TK1, TLE1, TLR4, TM4SF1, TMED7-TICAM2, TMEM119, TMEM141, TMEM144, TMEM158, TMEM163, TMEM171, TMEM200A, TMEM236, TMEM255B, TMEM272, TMEM71, TMEM87B, TMEM97, TMOD1, TMSB15A, TMT1B, TNC, TNFAIP3, TNFRSF1B, TNFSF4, TNMD, TNNC1, TNNI1, TNNI3, TNNT2, TOP2A, TPBG, TRAF1, TRAPPC6A, TRDN, TRH, TRIM14, TRIM22, TRIM25, TRIM38, TRIM54, TROAP, TRPV2, TSNAXIP1, TSPAN32, TSTD1, TYRP1, UBE2C, UBE2E1, UBE2T, UGCG, ULBP2, ULK4, UPK1B, USP18, VEGFC, VIPR1, VSNL1, VSTM2L, WDR49, WNK4, YPEL1, ZBTB10, ZBTB11, ZBTB2, ZBTB21, ZC3H12A, ZSWIM4, ZWINT

Column: mmc5.xlsx-Supplementary_5-Unnamed_6
Caption: Multimedia component 5
Genes (324): ACSM5, ACTA1, ACTBL2, ACVR1C, ADGRE5, ADHFE1, AHR, ALDH1A3, ALDOC, ANKRD33B, APCDD1L, APLN, APOL6, ARHGEF28, ARRDC3, ATF3, ATP10A, BCAR3, BCL6, BHLHE40, BHLHE41, BMP7, BMPR1B, BRINP2, C11orf71, C9, CALN1, CAP2, CASQ1, CAVIN3, CCDC34, CCNB1, CCNB2, CD200R1, CD36, CD83, CDC14A, CDCA5, CDCP1, CDH6, CDK1, CDK5R1, CELF6, CENPF, CENPU, CEP55, CFAP68, CHD2, CIRBP, CKAP2L, CKMT2, CLIC5, CLK1, CLK4, COL21A1, CORIN, COX7C, CPM, CPVL, CREBRF, CRY1, CSF1, CSF2RB, CSPG5, CSRNP1, CSRP3, CXCL1, CXCL10, CXCL2, CXCL3, CXCL8, CYP1B1, DEPDC1, DHFR, DHX58, DIRAS3, DLX2, DMAC1, DOK5, DRAM1, DTL, DTX3L, DUSP1, DUSP4, DUSP6, E2F1, EDEM1, EGR2, ELF3, EMP2, ENPP5, EPHA2, EPHB1, ERRFI1, F2RL1, FAM111B, FAM133A, FAM229B, FAM78A, FGG, FMC1, FNIP2, FOS, FOSB, FOSL1, FOXN2, FRMD3, FSD2, GABRA4, GALNT12, GALNT15, GATB, GDF15, GDF9, GNG7, GPBP1, GPR176, GPR183, GRB7, GSG1, GTSE1, HAND1, HAS2, HCN4, HFM1, HIVEP2, HLF, HOPX, HOXA5, HSPB3, IDNK, IFI44, IFNB1, IFNL1, IGSF5, IL11, IL12A, IL15RA, IL1A, IL1B, IL1R1, IL33, IL33R, IL6, INHBA, INKA2, INTS6, IP6K3, IPMK, IRAK2, IRF8, ITGA2, ITGA4, ITGA5, ITM2A, JUNB, KCNJ6, KCNS1, KCNS2, KIF2C, KLF10, KLF4, KLF5, L1CAM, LDB2, LIF, LMOD2, LOXL3, LRRC66, LRRCC1, LSMEM2, MAFF, MAP3K8, MB, MCTP2, MEDAG, MLIP, MRC1, MRGPRX2, MSS51, MTERF2, MTURN, MYCT1, MYO10, MYRFL, NAP1L2, NAP1L3, NCAPH, NEDD9, NEIL3, NEK2, NFATC2, NFKBIZ, NME5, NOS2, NR1D1, NR4A1, NR4A3, NR6A1, NRG3, NT5E, NUF2, NUP62CL, NUSAP1, OIP5, OSMR, PAPPA, PARP9, PCBD1, PCDH8, PCF11, PCK1, PDE1A, PDGFRA, PDK4, PER2, PHACTR3, PIM3, PIMREG, PKIA, PLA2G4A, PLN, PLOD2, PLPP7, PPP1R14C, PPP1R1C, PRR5L, PTGER4, PTGIS, PTGS1, PTX3, RAB27B, RAB9B, RAPGEF2, RBM47, RCSD1, RD3L, RMI2, RNF207, RPA3, RPE65, RSRC2, RXRG, SAMD9, SAMD9L, SCHIP1, SELE, SELENOP, SERPINB2, SERPINB8, SERPINE1, SFRP2, SGK1, SGK2, SGO1, SH3RF1, SIX4, SKIL, SLC19A2, SLC20A1, SLC25A25, SLC26A9, SLC2A3, SLC2A5, SLC35D3, SLC38A2, SLC5A12, SLC5A3, SLC6A2, SLC7A5, SMIM10, SNAPC1, SORBS1, SOX17, SP100, SPC24, SPDYA, SPEG, SPEN, SPINT1, SPRED1, SPSB4, SPX, STARD13, STC1, SULF1, SUSD3, SYNDIG1L, TFPI2, TLE1, TLR4, TM4SF1, TMED7-TICAM2, TMEM119, TMEM144, TMEM158, TMEM163, TMEM236, TMEM87B, TMEM97, TMOD1, TMSB15A, TNC, TNFAIP3, TNFRSF1B, TNFSF4, TNNI1, TRDN, TRH, TRIM22, TRIM38, TYRP1, UBE2C, UBE2E1, UGCG, ULBP2, VEGFC, VSNL1, ZBTB10, ZBTB11, ZBTB2, ZBTB21, ZC3H12A, ZWINT
